Paper: PMC8280215
Source: Rummagene, which extracts columns of genes from supplementary tables. Genes are given as human symbols even where the study used another organism, and not in the table's order.

Column: 41467_2021_24467_MOESM6_ESM.csv--geneID
Caption: correlation to ACE2 (99th percentile rho values, q value less than 0.03) (Supplementary Dataset **4**)  Supplementary Dataset 4
Genes (560): ZDHHC14 PDLIM7 KIT SP4 LDLRAD4 CYP2D6 INTU LBHD1 TRPV1 UPK3B MAMDC4 CDC14A NDUFS5 GABBR1 MIER3 LGR4 RTL10 NXF3 TPM2 ITLN1 HES7 NDST2 TNFRSF11B DUSP4 HVCN1 EEF1AKMT1 SPMIP6 HDAC4 SLC4A11 HEG1 PTPN22 ZNF662 WASF3 ARF1 MCM7 H4C11 GMNN AJAP1 SLC2A4RG HORMAD1 ARMH3 PRMT6 SLC45A3 KCNN4 NOTCH4 WASF1 PTGES NLGN4Y H2BC21 TNFSF13B FFAR4 GPC2 IFIT2 FBXW9 PRKAA2 BCL2 SLC19A2 ITPKB PIK3CD UBOX5 PPIP5K1 ITLN2 PLEKHO1 POMGNT1 NAV1 DAGLA G2E3 CLDN9 H4C5 RBFA PPME1 AGAP9 PRKX H2AC25 UGT1A7 HERC3 MYLK4 ZNF500 LRTOMT ADARB1 USP9Y ZNF586 LRRC40 PLEKHN1 KRT5 FOXQ1 KRT17 ZIK1 MUC4 H2BC5 HDAC9 ANKRD13C ANKEF1 EFCAB13 ZNF862 PSMC3IP FCRLB ZNF552 ZNF573 ZNF600 DGLUCY UTP11 PILRB ZNF28 ARHGAP32 ANKRD36B LRRIQ3 SLC25A14 SBNO1 GALNT6 GAPT ZNF276 RECK FOXO1 PLA2G4E ZNF420 PTPRZ1 ZFP36L2 DOLPP1 ELF4 RGL4 ACKR3 RNF223 H2BC18 ZNF398 PPARGC1A AK8 NKAIN3 SACK1A LOC102724023 GPSM2 FMO2 PTPN20 ZC4H2 THG1L TRIP10 LRR1 DGKH ANKRD7 ZNF776 ZNF703 TIPE2 AP1AR TMEM143 CFAP69 CCSER1 MAN2C1 DNAJA1 ALKAL2 TRIM17 ANKRD36C PSME1 TESK1 SEMA5A MEX3A EDC4 ZBED5 CAPN13 SSBP4 SOX9 CD93 RELT CLUL1 ZRANB3 TBC1D16 OTUD4 CNGA1 DDX50 ITGB8 LOXL4 AHNAK2 PM20D2 MST1R AGBL1 TMC4 STRADB FZD6 RGMA NUDC MIGA2 NR2F1 SRGAP3 FOXA3 CES3 PCNX3 MOCOS KDR SCN7A PTHLH DUSP11 C2orf69 ZNF18 OAS1 SGTB FHIP2A SLC46A3 CDH11 FKBP10 NECTIN1 CR1 SLC25A15 GDPD3 LRATD1 ASXL3 MROH8 ADM2 OLFML2A NEMP1 CLDN10 RALB SDR42E1 H4C4 C19orf38 FANCI SYT8 RAB34 ZNF675 C1orf35 KATNA1 PPP1R17 GTF2E1 UBA7 SIRT5 GPR146 SYPL2 PLAU SMAD1 HEY1 ARG2 WDR31 EBI3 RERG TCEANC2 GSTA1 INO80B FARP2 PAPOLG ARHGEF37 TESC ARPC3 ABCD1 TTC7A EPB41L1 VWA7 TRIM73 CMTM3 CIMIP1 FZD8 RNF207 HTD2 PDCD2 CLEC3B SAMD9L HDHD5 ZSCAN12 HES4 ZNF582 SLC2A9 MPHOSPH9 MB NHLRC1 THYN1 TRMT10C GPR87 MSL1 BICDL2 SDHAF2 ZNF597 CEP85 IGFBP2 NDUFAF4 RNF214 RHPN1 SIRPA GADD45A JMJD7-PLA2G4B RSPH1 PKP1 ZNF559 COG6 ZUP1 SLITRK4 ALYREF SPATA1 EGR2 MTA3 GPR68 TYW1B MAP3K15 ALDH1A3 EXD2 UCP3 SPMIP4 PROCR CLCN1 ANKRD24 NDE1 MAGEE1 SYTL4 COL18A1 DCC ZNF792 MEF2A BBOX1 CFAP43 PDPN PMFBP1 NUAK1 UGT1A6 WDR5B KRT13 PLXDC1 ANGPTL4 VSTM5 EIPR1 TMEM38A GHDC PLD1 METTL3 TCEAL5 TRIB2 ETFBKMT H4C6 DLG4 GINS2 FAM161A TBX6 MIDEAS SLC13A3 B9D1 SCARA3 FANCE CIAO3 CATSPERE IGSF6 MRTFA SIX1 RBM38 LPAR1 ETV4 RGS9 CFAP144 H2BC14 GGA3 NATD1 MGME1 PSPH RIC3 C8orf58 H2AC11 ZNF446 RCSD1 ZSCAN22 HIGD2A PLPP6 OASL PRG2 SYDE2 TNNC1 CRACR2A C13orf46 SACK1B EBF4 GCNT1 RNF222 HLA-G KLK11 AIRIM KRABD5 CAMK2N1 POGLUT3 TVP23C GPR107 CELSR2 KCNE1 SLC25A2 H2BC11 B3GAT3 TUFT1 KCNQ5 CLDN4 ZNF701 ARNT2 WNT11 HHLA2 MRPL49 ZNF490 BRME1 MESP1 NLRC5 PLEKHG1 TMEM132A PDCD11 CERCAM FRMPD2 NYNRIN RCCD1 TUBB2B APBB1 ABTB2 PEX12 SRGAP2B EMC10 DDC NOD2 CLCNKB A1BG P3H4 IVL ARHGAP27 DGKQ IGSF22 PLP2 RGCC MUC16 MTCL2 TTC7B PPP4R4 FRMD4A LINS1 ZNF14 DTNA FAH OPN3 IFIT1 FZD1 XKR9 ZNF211 MCM4 DEDD2 NPPC HEMK1 AFG2B SKIDA1 C1QTNF6 TUBB3 FAM53C GGT6 NECTIN4 PPAT TIMM23B RIMOC1 PLEKHM2 CNIH2 NUPR2 TRIM11 H3-5 ASCL2 CYGB HEY2 SLC25A35 RNASEL CATSPERG TUBG2 FGB ZNF611 CDYL2 ABCA12 RNF208 KIFC2 HAUS6 PDPR PRRG4 CERS6 PERP IQSEC1 PHLDB3 KAT2A LPAR6 ZNF784 CIBAR1 PLCB3 RMI1 MED20 EME2 PRELID2 ABCC5 ASCC3 ATG4D ERG SH2B2 PDE4DIP LAMP5 FAT4 ROBO3 ZC3H12D LNP1 RARB THNSL2 DNAH8 MAPK8IP3 ZNF35 LST1 RND3 ARHGAP9 PTGER2 SLC35B3 BRMS1 NMU TCF19 ZNF346 ACKR4 CAPS PER1 KBTBD2 GLB1L PLEKHS1 VTCN1 RCAN3 ZNF554 NPM2 RASGEF1A EXOC6B DPP6 CHL1 ZNF232 PRXL2A PIERCE2 DNAJB5 PLA2G4C C1orf50 ENG ZNF785 LRP2BP GPT2 ZRSR2 C1QBP PLEKHG4 GOLGA8B TPPP3 KAT14 CHM IFI6 RIPK3 COL6A2 TTC12 TAGAP NECTIN3 MYCL LDLRAD3 ZNF888 ZC3HC1 FZD4 SYT16 CCDC28B SLC4A5 NHERF1 CETN2 SCD5 TRAF5 GPR137B ZNF550 ADAMTS1 THBS4 METTL27 SUPT5H ADRA2A SLC4A7 CAMKK1 CNST

Column: 41467_2021_24467_MOESM8_ESM.xlsx-FigS3-geneid; 41467_2021_24467_MOESM4_ESM.xlsx-FigS2_SPcells-geneid
Caption: calculate the combined expression of genes, we used the AddModuleScore in Seurat v3.1.5 package. SARS-CoV-**2**  Supplementary Dataset 2
Genes (5): BSG HSPA5 NRP1 CTSL FURIN
